Source: Rummagene, which extracts columns of genes from supplementary tables. Genes are given as human symbols even where the study used another organism, and not in the table's order.

Genes (62): CCDC6, SRF, FOXA2, IRF1, MYB, HMX1, MSX1, STAT5B, FOXI1, FOXO4, HOXA3, STAT5A, TBP, BACH2, HLF, NFE2, FOXQ1, HSF2, SOX9, IKZF1, GATA6, PAX4, DDIT3, GATA1, POU6F1, IRF2, CEBPA, LHX3, FOXD3, ARID5B, NFIL3, BPTF, POU3F2, MEF2A, SOAT1, MEIS1, BACH1, CEBPB, MECOM, FOXL1, PLXNA2, FOXF2, FOXO3, PAX6, SRY, FOXJ2, FOXO1, IRF7, FOXC1, NKX3-1, EN1, CDC5L, SREBF1, FOXD1, TLX2, GFI1, PBX1, JUN, PAX3, SOX5, VSX2, HNF1A
Column: 1471-2164-14-70-S4.xls-protein_interactions-Term
Caption: frequency was also studied (i.e. interaction frequency < =0.5% at control condition). There are **4**  Additional file 4DAVID results for genes in chromosomal interaction hot regions. Contains DAVID results of 280 genes located in the top 50 chromosomal interaction hot regions  Click here for file

Genes (54): FOXO4, DDIT3, ARID5B, NKX3-1, CCDC6, FOXF2, FOXD1, TLX2, IRF2, GATA1, PAX6, FOXA2, GATA6, ZEB1, FOXI1, IRF7, PLXNA2, HSF1, HNF1A, HSF2, FOXO3, SOX5, IRF1, JUN, CEBPB, FOXO1, PAX4, MSX1, HMX1, FOXL1, BPTF, FOXC1, FOXQ1, CEBPA, BACH1, SOAT1, BACH2, MEF2A, POU3F2, NFE2, SRY, CDC5L, MYB, FOXJ2, GFI1, LHX3, NFIL3, HLF, STAT5B, PBX1, SRF, PAX3, VSX2, MECOM
Column: 1471-2164-14-70-S2.xlsx-Protein_interactions-Term
Caption: the top 10 hot regions (i.e., highest frequency chromosomal interacting regions), there are 69 E**2**  Additional file 2DAVID results for genes in chromosomal interaction hot regions. Contains DAVID results of 69 genes located in the top 10 chromosomal interaction hot regions  Click here for file

Genes (43): SOX5, MECOM, PAX4, FOXF2, VSX2, AHR, IRF7, MEF2A, GATA1, CEBPA, JUN, FOXC1, PLXNA2, FOXI1, MYB, IRF1, PBX1, FOXA2, NKX3-1, FOXJ2, FOXL1, MSX1, CEBPB, CDC5L, POU3F2, TLX2, LHX3, POU6F1, GFI1, ARID5B, HLF, FOXD1, FOXQ1, BACH2, HNF1A, SRF, FOXO1, ZIC2, NFIL3, FOXO4, IKZF1, CCDC6, HSF2
Column: 1471-2164-14-70-S9.xls-Protein_Interactions-Term
Caption: gain- or loss- interactions upon E2 treatment (Additional file 1: Table S5). There are 7**9**  Additional file 9Genes of top 10 regions with the most gained and lost interactions according to four types of strong chromosomal interaction changes. Contains results of functional annotation of genes in the top 10 most frequent dynamical chromosomal interaction regions. The regions are estimated from four types of strong chromosomal interaction changes  Click here for file

Paper: PMC3599885
